Paper: PMC8013793
Gene lists read by software from the paper's tables and supplementary files (Rummagene). Names were converted to human gene symbols, whatever the organism studied; row order is not kept.

Column: EMBJ-40-e105846-s009.docx-0-Gene_Symbol
Caption: has been changed to Gly. Detailed information on tested proteins is presented in Table **EV3**  Table EV3  Click here for additional data file
Genes (36): AMPD2 ANAPC10 ARHGAP22 ASB17 ASCC3 ASMT ATG10 CCDC110 CNOT10 COPS6 CRYGC EEF1A1 EIF4A3 FH FUOM GAPDH GNMT GSTM1 GTF2F2 HMBS HSPB8 KAT5 LCMT1 LDHA PDPK1 RPL15 RPL7 RRM2 SARS2 SF1 SNRNP40 SNRPN TCEA1 TCEAL5 TTLL1 YWHAG

Column: EMBJ-40-e105846-s008.docx-0-Gene
Caption: physiological targets of KLHDC2 by GST pull‐down and mass spectrometry‐based proteomics (Table 1, Table **EV4**)  Table EV4  Click here for additional data file
Genes (20): AGPAT1 CC2D2A CHCHD3 DERL2 DNAJB14 DNAJC18 FAU H4C1 NMD3 PDGFC PDP2 PTOV1 RSAD1 SDE2 SEC61G SELENOK SELENOS SLC25A39 STRADA USP1

Column: EMBJ-40-e105846-s010.xlsx-cDNAs-Table_EV5_Constructs_and_cDNAs_used_in_this_manuscript
Caption: via lentivirus‐mediated transduction. Constructs and DNAs used in this study are listed in Table **EV5**  Table EV5  Click here for additional data file
Genes (72): ALG6 AMPD2 ANAPC10 ARHGAP22 ASB17 ASCC3 ASMT ASPSCR1 ATG10 BMP5 BMP7 C5orf63 CC2D2A CCDC110 CCDC70 CCT6A CHGA CNOT10 COPS6 CRYGC EEF1A1 EIF4A3 EMID1 FAU FH FUOM GAMT GAPDH GNMT GRINA GSTM1 GTF2F2 H4C1 HMBS HSPB8 KAT5 LCMT1 LDHA MBD3L2 MFAP2 MRPL28 MUC20 NXF1 OCLN OSTC PDP2 PDPK1 PDRG1 PIGB RHBDF1 RPAP3 RPL15 RPL7 RRM2 SARS2 SDE2 SF1 SLC75A1 SLC7A9 SNRNP40 SNRPN STRADA TCEA1 TCEAL5 TNXB TPD52L2 TROAP TTLL1 USP1 WFDC5 YWHAG ZCCHC17
